Paper: PMC7047416
Source: Rummagene, which extracts columns of genes from supplementary tables. Genes are given as human symbols even where the study used another organism, and not in the table's order.

Column: Data_Sheet_1.docx-2-gene
Caption: in more than 15 samples and 1.6 times enriched for PCGs compared with lncRNAs (**Supplementary Figure S1**)  Click here for additional data file
Genes (13): EDA2R PAX2 FAM209A CUX1 CD44 TNP1 TOX3 SORBS2 PF4 S100B AGT NR5A1 ZSCAN2
